Gene lists read by software from the paper's tables and supplementary files (Rummagene). Names were converted to human gene symbols, whatever the organism studied; row order is not kept.

Genes (53): PKM, PFKM, MDH2, ACSL3, PGAM2, CS, GCK, SDHA, SUCLG1, IDH3B, ACACA, SCD, TPI1, ME2, GAPDH, GPI, ACLY, ACSL1, ELOVL5, SUCLG2, ACAD9, FH, ALDOC, SDHB, ENO3, HK1, HACD2, ELOVL6, ENO1, SLC25A1, ACSL4, ELOVL1, IDH1, TECR, ME1, MPC2, ENO2, HADH, G6PD, ACADM, ACADVL, TKT, IDH2, HADHA, ALDOA, ACO2, HK2, IDH3G, DLD, SCD5, PGLS, PGD, HADHB
Column: 11357_2023_Article_1059.nxml-Table_2-Gene

Genes (8): MID1IP1, VLDLR, GDF15, CD36, ACACB, LDLR, BRCA1, FGF21
Column: 11357_2023_Article_1059.nxml-Table_3-Gene

Genes (12): PC, PFKM, IDH3A, MGLL, SLC2A4, MDH2, HSD17B12, LIPE, ACSL1, SCD, MDH1, ELOVL6
Column: 11357_2023_Article_1059.nxml-Table_4-Muscle

Genes (50): PC, OGDH, FASN, PGLS, TPI1, SDHA, ENO1, DLST, HACD2, PGAM1, PKLR, DLD, MPC1, TKT, TALDO1, IDH3A, SDHB, ELOVL5, HACD3, PKM, RPE, IDH1, G6PD, SDHD, ACACA, PGK1, ECHS1, SLC25A20, PGD, ACSL4, IDH2, ACLY, MDH2, RPIA, ALDOC, ENO2, ACADM, ACSL3, GPI, SUCLA2, CS, SUCLG1, ACO2, ELOVL1, ENO3, SUCLG2, ELOVL2, CPT2, ACSL5, ACSL1
Column: 11357_2023_Article_1059.nxml-Table_6-Gene

Genes (79): TKT, ACSL4, ACADVL, HADHB, SUCLG2, HK2, RPIA, PFKM, ACO2, HADHA, GCK, ALDH1L2, ENO1, ELOVL5, GAPDH, TECR, SLC25A1, ELOVL4, ALDOA, HACD3, IDH3G, IDH2, PGAM1, MTHFD1, G6PD, GLUD1, SDHD, SUCLG1, HACD2, PGLS, ELOVL6, ACACA, HSD17B12, ENO2, DLST, MDH2, IDH3A, FH, FASN, PGAM2, RPE, NNT, ACLY, ME2, HADH, SCD5, ACSL3, CPT1C, SUCLA2, PKM, TALDO1, SDHA, ACAD9, TPI1, SLC25A20, ACADM, DLD, HK1, ALDOC, MPC2, MPC1, ECHS1, ENO3, PFKL, IDH3B, ME1, PGD, CS, SCD, ELOVL1, PC, GPI, IDH1, ACSL1, SDHB, MDH1, PGK1, SDHC, OGDH
Column: 11357_2023_1059_MOESM1_ESM.xlsx-Tabelle1-Supplementary_Table_1_Gene_expression_after_complex_I_inhibition_by_MPP_in_LUHMES_cells

Genes (77): DLST, SDHC, PGAM1, NNT, TPI1, ACAD9, SDHB, RPIA, ACSL4, HACD2, DLD, GAPDH, ACSL1, SCD, ACADVL, SLC25A20, ECHS1, ENO3, SLC25A1, MPC2, ACADS, IDH3A, HADHB, ACO2, ENO1, PFKL, ELOVL6, ACACA, PGLS, ACSL3, ELOVL5, FH, PKM, MDH2, ELOVL7, OGDH, HK2, IDH3G, SDHD, SUCLG1, MDH1, IDH2, MTHFD1, PKLR, ELOVL1, PGK1, GLUD1, ALDOC, CPT1A, HADH, G6PD, ACLY, HSD17B12, IDH1, ACADM, ENO2, SDHA, HADHA, SUCLG2, ACSL5, GPI, RPE, CPT2, HACD3, IDH3B, MPC1, ME2, TKT, TECR, ALDH1L1, FASN, TALDO1, PGD, ELOVL2, SUCLA2, PC, CS
Column: 11357_2023_1059_MOESM2_ESM.xlsx-Tabelle1-Supplementary_Table_2_Gene_expression_after_complex_I_inhibition_by_metformin_in_HepG2_cells

Paper: PMC11226580
